Paper: PMC6021477
Gene lists read by software from the paper's tables and supplementary files (Rummagene). Names were converted to human gene symbols, whatever the organism studied; row order is not kept.

Column: 11095_2018_2448_MOESM7_ESM.docx-2-Cytokine
Caption: cytokines consistently displaying a significant concentration increment (see Supplementary Materials and Methods and Table **SIII**)  (DOCX 67 kb)
Genes (23): CXCL11 CXCL10 TREM1 CXCL9 CXCL13 IL5 TIMP1 IL13 IL6R IL4 TNF IL17A IL27 CALCA C5 CCL17 IL6 IL2 CCL1 IL3 CCL5 IL7 IL10
